Paper: PMC12748416
Source: Rummagene, which extracts columns of genes from supplementary tables. Genes are given as human symbols even where the study used another organism, and not in the table's order.

Column: 12672_2025_4050_MOESM1_ESM.docx-0-Genes
Genes (50): ACAN, ADAM10, ADAM17, ADAM9, ADAMTS10, ADAMTS13, ADAMTS17, ADAMTS18, ADAMTS2, ADAMTS3, AGRN, AMELX, AMTN, ANG, BGN, CD151, CERT1, COL12A1, COL13A1, COL17A1, COL18A1, COL2A1, COL4A1, COL4A2, COL4A3, COL4A4, COL4A5, COL4A6, COL5A1, COL6A1, COL6A2, COL6A3, COL7A1, COL8A2, COL9A1, COL9A2, COL9A3, COLQ, CST3, CTSA, CTSB, CTSD, DAG1, DCC, DCN, DDR2, ECM1, EFEMP1, EFEMP2, FBLN1

Column: 12672_2025_4050_MOESM1_ESM.docx-0-Genes_1
Genes (50): FBLN5, FBN1, FBN2, FGF9, FN1, FRAS1, FREM1, FREM2, GPC3, GPC4, GPC6, HMCN1, HSPG2, ITGA2B, ITGA3, ITGA6, ITGA7, ITGA8, ITGB2, ITGB3, ITGB4, ITGB6, LAMA1, LAMA2, LAMA3, LAMA4, LAMB1, LAMB2, LAMB3, LAMC2, LAMC3, LOXL1, MMP1, MMP14, MMP2, MMP21, MPZL2, MUSK, NTN1, P3H1, P3H2, PTPRF, PXDN, ROBO2, ROBO3, ROBO4, RPSA, SERPINF1, SMC3, SMOC1

Column: 12672_2025_4050_MOESM1_ESM.docx-0-Genes_2
Genes (50): ACHE, ADAMTS1, ADAMTS14, ADAMTS15, ADAMTS16, ADAMTS19, ADAMTS20, ADAMTS4, ADAMTS5, ADAMTS6, ADAMTS7, ADAMTS8, ADAMTS9, BCAN, CCDC80, CD44, COL14A1, COL15A1, COL28A1, COL8A1, CSPG4, DDR1, EGFL6, EGFLAM, EVA1A, EVA1B, EVA1C, FBLN2, FBN3, FMOD, FREM3, GPC1, GPC2, GPC5, HAPLN1, HAPLN2, HMCN2, ISLR, ITGA1, SMOC2, SPARC, TENM3, TENM4, TGFB2, TGFBI, TIMP3, TLL1, TNC, USH2A, VCAN

Column: 12672_2025_4050_MOESM1_ESM.docx-0-Genes_3
Genes (50): ITGA10, ITGA2, ITGA4, ITGA5, ITGA9, ITGAM, ITGAV, ITGAX, ITGB1, ITGB5, ITGB7, ITGB8, LAD1, LAMA5, LAMB4, LAMC1, LOXL2, LOXL4, LUM, MATN1, MATN2, MATN4, MEGF6, MEGF9, MEP1A, MEP1B, MMP17, MMP26, MMP7, MMRN2, NELL1, NELL2, NID1, NID2, NPNT, NTN4, OGN, OPTC, PAPLN, PHF13, PODN, POSTN, PTN, PXDNL, RECK, ROBO1, SDC1, SDC4, SEMA3B, SLIT1

Column: 12672_2025_4050_MOESM1_ESM.docx-0-Genes_4
Genes (23): SLIT2, SLIT3, SPARCL1, SPOCK1, SPOCK2, SPOCK3, SPON1, SPON2, TENM1, TENM2, THBS1, THBS2, THBS4, TIMP1, TIMP2, TINAG, TINAGL1, UNC5A, UNC5B, UNC5C, UNC5D, VTN, VWA1

Column: 12672_2025_4050_MOESM1_ESM.docx-1-Gene
Genes (51): ACAN, ADAMTS13, ADAMTS14, ADAMTS16, ADAMTS18, ADAMTS6, BCAN, CCDC80, COL15A1, COL2A1, COL4A1, COL4A2, COL7A1, COL8A1, COL9A1, COL9A2, CSPG4, DCC, DDR1, ECM1, EGFL6, FBLN1, FBN3, GPC2, GPC3, HAPLN1, ITGA2, ITGA3, ITGA6, ITGB4, LAMA3, LAMA4, LAMB4, LAMC1, LOXL1, LOXL2, MEP1A, MMP1, MMP14, NPNT, PAPLN, PXDNL, ROBO1, SEMA3B, SPARCL1, SPOCK1, TGFB2, THBS4, TINAG, UNC5A, VCAN

Column: 12672_2025_4050_MOESM1_ESM.docx-2-Gene
Genes (56): ACAN, ADAM17, ADAM9, ADAMTS3, ADAMTS5, ADAMTS7, AGRN, ANG, CD151, COL18A1, CTSA, CTSB, EGFL6, EVA1B, EVA1C, FBLN2, FBLN5, FBN2, FGF9, FRAS1, FREM1, GPC1, GPC2, ITGA2, ITGA3, ITGA5, ITGAM, ITGAV, ITGB5, ITGB6, ITGB7, LAMA4, LAMB1, LAMC1, MEP1A, MMP1, MMP14, MMP26, MMP7, MMRN2, MPZL2, NELL1, P3H1, PHF13, PTPRF, ROBO1, ROBO3, ROBO4, SLIT1, SMC3, SMOC1, SPARCL1, TINAG, UNC5B, VCAN, VTN
